Paper: PMC4951249
Source: Rummagene, which extracts columns of genes from supplementary tables. Genes are given as human symbols even where the study used another organism, and not in the table's order.

Column: oncotarget-07-17773-s002.docx-0-Gene_Symbol
Caption: mRNA expression in CRC adenomas and adenocarcinomas relative to non-neoplastic (normal) colon tissues (see **Supplemental information, Table S1**)
Genes (42): ADAM12, ADGRG1, BMPR2, CDH11, CLDN1, CLDN2, CLEC5A, COL1A1, DPEP1, EDNRA, EGFR, EREG, F5, FAP, FGA, FGB, FN1, FRMD5, FZD3, GPNMB, GRM8, LGR5, LY6E, LY6G6D, MME, MSR1, MUC17, NOX4, OLR1, PCDHB14, PCDHB2, PMEPA1, PTPRN2, SERPINE1, SLC6A6, TGFBR1, TLR4, TM4SF4, TNFSF4, TREM1, TREM2, XKRX

Column: oncotarget-07-17773.nxml--Target
Caption: LY6G6D or LY6G6F were not distinguished from each other by the available antibodies. Table **1**  Immunohistochemical scoring of marker expression in patient tissue samples0CLDN1GPR56GRM8LY6G6D/FSLCO1B3TLR4
Genes (5): ADGRG1, CLDN1, GRM8, SLCO1B3, TLR4
